Paper: PMC3088800
Gene lists read by software from the paper's tables and supplementary files (Rummagene). Names were converted to human gene symbols, whatever the organism studied; row order is not kept.

Column: 13353_2010_Article_23.nxml--Locus
Caption: using database information (http://www.ncbi.nlm.nih.gov and http://www.ensembl.org) and the computer software PRIMER _3 (http://frodo.wi.mit.edu/primer3) (Table **1**)  Abdominal fat candidate genes and primersFABP1RV: GTTGAGTTCGGTCACGGATTFABP2RV: TCAGATTATCGTGGGCTCCTFABP3RV: GTCTCCTTCCCATCCCACTTHMGA1RV: CTGAGGATTTCCTGCCTTTGMC4RRV: AAGCTGATGATGCCCAGAGTPOMCRV: GAACTTGTTCCAGCGGAAATPPARGPPARGC1APTPN1GAPDHRV: CATCTGCCCATTTGATGTTG
Genes (10): FABP1, FABP2, FABP3, GAPDH, HMGA1, MC4R, POMC, PPARG, PPARGC1A, PTPN1
